Paper: PMC8416908 (part 8 of 10)
Source: Rummagene, which extracts columns of genes from supplementary tables. Genes are given as human symbols even where the study used another organism, and not in the table's order.

Column: Table_1.xlsx-DEG_IDH-Unnamed_19
Caption: study, we select the top 10, 20, 30, 50, 100, and 150 DERs (see **Supplementary Table 1**)  Click here for additional data file
Genes (32): GLB1L2, WWC3, GJA9, PGGT1B, KCTD9, TMEM204, RAB25, ZFP69, ADRA1D, LCN1, GCNT1, SLFN12, CIB2, ZNF680, C1orf74, CD300LF, PVR, TAP2, NAPEPLD, SLC4A2, LVRN, FOXF2, CLDN9, GLIS2, KRABD5, CHLSN, IRF3, HNRNPH2, METTL8, ANKRD31, IMPA2, IRAK1BP1

Column: Table_1.xlsx-DEG_IDH-Unnamed_20
Caption: study, we select the top 10, 20, 30, 50, 100, and 150 DERs (see **Supplementary Table 1**)  Click here for additional data file
Genes (27): GLB1L2, CIB2, ZNF680, C1orf74, KRABD5, LCN1, PVR, LVRN, GCNT1, CHLSN, GLIS2, SMYD5, PPP1R42, HAPSTR1, SLFN12, IMPA2, TAP2, RAB25, ACADVL, FOXF2, TMEM204, WWC3, ZFP69, PGGT1B, HNRNPH2, IRAK1BP1, NAPEPLD

Column: Table_1.xlsx-DEG_IDH-Unnamed_21
Caption: study, we select the top 10, 20, 30, 50, 100, and 150 DERs (see **Supplementary Table 1**)  Click here for additional data file
Genes (29): PPP1R42, SMYD5, MFAP1, FOXF2, SLFN12, WWC3, CHLSN, CIB2, GLIS2, ZFP69, IRAK1BP1, GLB1L2, IMPA2, LCLAT1, LCN1, ZNF680, HNRNPH2, TAP2, PGGT1B, HAPSTR1, NAPEPLD, SLC4A2, PVR, SEL1L2, RAB25, KIR2DS4, KRABD5, CLDN9, LVRN

Column: Table_1.xlsx-DEG_IDH-Unnamed_22
Caption: study, we select the top 10, 20, 30, 50, 100, and 150 DERs (see **Supplementary Table 1**)  Click here for additional data file
Genes (24): RAB25, NSUN2, FOXF2, SLFN12, CHLSN, IMPA2, KRABD5, DNAI1, ANKRD31, ZFP69, MSL2, SMYD5, PPP1R42, GLB1L2, GCNT1, HNRNPH2, PVR, TAP2, LCLAT1, MFAP1, LCN1, IRF3, NAPEPLD, PGGT1B

Column: Table_1.xlsx-DEG_IDH-Unnamed_23
Caption: study, we select the top 10, 20, 30, 50, 100, and 150 DERs (see **Supplementary Table 1**)  Click here for additional data file
Genes (31): METTL8, ADRA1D, SMYD5, KRABD5, IMPA2, CHLSN, RAB25, LCN1, SLC4A2, GLIS2, ANKRD13B, PVR, NMNAT1, WWC3, SLFN12, FOXF2, PGGT1B, ZFP69, ZNF680, IRF3, NAPEPLD, PRICKLE3, TAP2, LVRN, CLDN9, GCNT1, IRAK1BP1, HAPSTR1, TOMM20L, MSS51, GLB1L2

Column: Table_1.xlsx-DEG_IDH-Unnamed_24
Caption: study, we select the top 10, 20, 30, 50, 100, and 150 DERs (see **Supplementary Table 1**)  Click here for additional data file
Genes (30): FOXF2, NMNAT1, LVRN, SLC4A2, WWC3, PPP1R42, GLB1L2, ANKRD13B, IMPA2, PRICKLE3, PVR, GLIS2, SMYD5, LCLAT1, IRAK1BP1, DNAI1, YIF1B, HNRNPH2, HAPSTR1, LCN1, RAB25, SLFN12, TAP2, KRABD5, ZNF680, NAPEPLD, IRF3, KIR2DS4, CASTOR1, CLDN9

Column: Table_1.xlsx-DEG_IDH-Unnamed_25
Caption: study, we select the top 10, 20, 30, 50, 100, and 150 DERs (see **Supplementary Table 1**)  Click here for additional data file
Genes (32): ADRA1D, KRABD5, ZNF680, ANKRD13B, IRF3, CASTOR1, FOXF2, IRAK1BP1, GLIS2, LCLAT1, TAP2, SEL1L2, PPP1R42, SLFN12, LVRN, ANKRD31, WWC3, NAPEPLD, NSUN2, CD300LF, CLDN9, SMYD5, GLB1L2, MSS51, IMPA2, METTL8, PVR, LCN1, TTC23L, RAB25, PGGT1B, PET100

Column: Table_1.xlsx-DEG_IDH-Unnamed_26
Caption: study, we select the top 10, 20, 30, 50, 100, and 150 DERs (see **Supplementary Table 1**)  Click here for additional data file
Genes (30): PPP1R42, ACADVL, RAB25, ZNF680, KRABD5, NAPEPLD, PGGT1B, CHLSN, LCN1, SMYD5, KIR2DS4, SLC4A2, CLDN9, WWC3, FOXF2, METTL8, TAP2, IMPA2, MSS51, LCLAT1, SLFN12, ANKRD13B, C1orf74, PVR, IRAK1BP1, HAPSTR1, GLB1L2, LVRN, CASTOR1, ADRA1D

Column: Table_1.xlsx-DEG_IDH-Unnamed_27
Caption: study, we select the top 10, 20, 30, 50, 100, and 150 DERs (see **Supplementary Table 1**)  Click here for additional data file
Genes (33): GLIS2, ADRA1D, PPP1R42, CHLSN, TAP2, FOXF2, SEL1L2, IRF3, PRICKLE3, KIR2DS4, USP20, IMPA2, LCLAT1, PVR, IRAK1BP1, SMYD5, DNAI1, HAPSTR1, RAB25, GLB1L2, TMEM204, MSS51, LVRN, KRABD5, SLC35F3, WWC3, MELTF, SLFN12, C1orf74, CLDN9, NAPEPLD, LCN1, ANKRD31

Column: Table_1.xlsx-DEG_IDH-Unnamed_28
Caption: study, we select the top 10, 20, 30, 50, 100, and 150 DERs (see **Supplementary Table 1**)  Click here for additional data file
Genes (36): WWC3, PVR, CLDN9, PRLHR, CHLSN, HAPLN1, SEL1L2, LCLAT1, LVRN, PRICKLE3, CASTOR1, TAP2, IRAK1BP1, LCN1, SYVN1, YIF1B, IMPA2, ADRA1D, C1orf74, FOXF2, PLA2G4E, SLC4A2, SLFN12, NAPEPLD, IRF3, TMEM63A, ANKRD13B, GLB1L2, SMYD5, MSS51, PGGT1B, PPP1R42, KRABD5, HAPSTR1, AGPS, CD300LF

Column: Table_1.xlsx-DEG_IDH-Unnamed_29
Caption: study, we select the top 10, 20, 30, 50, 100, and 150 DERs (see **Supplementary Table 1**)  Click here for additional data file
Genes (34): PPP1R42, TAP2, SMYD5, ANKRD13B, NAPEPLD, RAB25, IRF3, IMPA2, FOXF2, IRAK1BP1, ZNF680, CASTOR1, LCN1, HAPSTR1, AGPS, ACADVL, H1-4, MSS51, GLB1L2, TPD52L3, SLFN12, LVRN, TMEM204, WWC3, CLDN9, LCLAT1, ANKRD31, NMNAT1, ADRA1D, KRABD5, PVR, MELTF, PRICKLE3, CYB5R2

Column: Table_1.xlsx-DEG_IDH-Unnamed_30
Caption: study, we select the top 10, 20, 30, 50, 100, and 150 DERs (see **Supplementary Table 1**)  Click here for additional data file
Genes (37): PVR, IMPA2, C1orf74, SLFN12, TPD52L3, LVRN, ANKRD13B, WWC3, PPP1R42, KIR2DS4, KRABD5, CYB5R2, CLDN9, PRICKLE3, METTL8, RYR2, NAPEPLD, ADRA1D, GLB1L2, NMNAT1, FOXF2, SLC4A2, HAPLN1, IRAK1BP1, PGGT1B, TAP2, SEL1L2, PSMC3IP, TOMM20L, MSS51, HAPSTR1, RAB25, EVA1B, LCN1, PET100, IRF3, SMYD5

Column: Table_1.xlsx-DEG_IDH-Unnamed_31
Caption: study, we select the top 10, 20, 30, 50, 100, and 150 DERs (see **Supplementary Table 1**)  Click here for additional data file
Genes (41): PLA2G4E, CASTOR1, CYB5R2, KRABD5, PVR, CLDN9, NAPEPLD, ANKRD13B, SLC4A2, PPP1R42, TMEM63A, ZNF680, KIR2DS4, GLB1L2, FOXF2, C1orf74, ADRA1D, STK31, MELTF, MFAP1, CXCR3, MSS51, TOMM20L, HAPSTR1, IRAK1BP1, ANKRD31, WWC3, SMYD5, IRF3, CD300LF, TMEM204, PSMC3IP, RAB25, LVRN, METTL8, PRICKLE3, IMPA2, NMNAT1, LCLAT1, SLFN12, LCN1

Column: Table_1.xlsx-DEG_IDH-Unnamed_32
Caption: study, we select the top 10, 20, 30, 50, 100, and 150 DERs (see **Supplementary Table 1**)  Click here for additional data file
Genes (34): PLA2G4E, DNAI1, FOXF2, AGPS, IMPA2, IRAK1BP1, CDC25C, LVRN, ANKRD13B, PVR, LCN1, MAP6, SMYD5, METTL8, KIR2DS4, ADRA1D, IRF3, KRABD5, SLFN12, PRICKLE3, CASTOR1, TMEM63A, SEL1L2, GLB1L2, LCLAT1, PRAMEF9, MELTF, DICER1, CLDN9, PPP1R42, HAPSTR1, WWC3, NAPEPLD, GLIS2

Column: Table_1.xlsx-DEG_IDH-Unnamed_33
Caption: study, we select the top 10, 20, 30, 50, 100, and 150 DERs (see **Supplementary Table 1**)  Click here for additional data file
Genes (34): IRF3, HAPSTR1, ADRA1D, RAB25, AGPS, FAM184B, PRLHR, WWC3, TMEM63A, GLB1L2, NAPEPLD, KRABD5, LVRN, CLDN9, PVR, NSUN2, FOXF2, LCN1, NMNAT1, PC, PPP1R42, IRAK1BP1, SMYD5, LCLAT1, BPNT1, MELTF, DNAI1, CD300LF, KDM1A, ANKRD13B, METTL8, CYB5R2, KIR2DS4, C1orf74

Column: Table_1.xlsx-DEG_IDH-Unnamed_34
Caption: study, we select the top 10, 20, 30, 50, 100, and 150 DERs (see **Supplementary Table 1**)  Click here for additional data file
Genes (36): CD300LF, PSMC3IP, PET100, LCN1, KIR2DS4, WWC3, PPP1R42, C18orf21, IRF3, PRICKLE3, NAPEPLD, NMNAT1, GLIS2, SMYD5, ANKRD13B, NSUN2, DNAI1, MELTF, LVRN, HAPSTR1, CXCR3, MSS51, SLFN12, CASTOR1, SEL1L2, ADRA1D, TPD52L3, YIF1B, PVR, AGPS, GLB1L2, IMPA2, FOXF2, KRABD5, IRAK1BP1, KRT20

Column: Table_1.xlsx-DEG_IDH-Unnamed_35
Caption: study, we select the top 10, 20, 30, 50, 100, and 150 DERs (see **Supplementary Table 1**)  Click here for additional data file
Genes (38): TMEM132A, PLA2G4E, KRABD5, LCLAT1, TAP2, PRICKLE3, GLIS2, FOXF2, MELTF, IMPA2, CLDN9, IRAK1BP1, YIF1B, NMNAT1, C1orf74, AGPS, CASTOR1, LVRN, PRLHR, STK31, DNAI1, PC, MYSM1, ADRA1D, TMEM63A, WWC3, ANKRD13B, PVR, MSS51, LCN1, KIR2DS4, CXCR3, GLB1L2, CYB5R2, SLFN12, CCDC54, PPP1R42, IRF3

Column: Table_1.xlsx-DEG_IDH-Unnamed_36
Caption: study, we select the top 10, 20, 30, 50, 100, and 150 DERs (see **Supplementary Table 1**)  Click here for additional data file
Genes (39): IRF3, ZNF226, GLIS2, WWC3, KRABD5, C1orf74, ANKRD31, CD300LF, TOMM20L, TMEM132A, METTL8, GLB1L2, SMYD5, LCN1, DNAI1, LCLAT1, SLC4A2, CLDN9, HAPSTR1, ADRA1D, NMNAT1, ANKRD13B, SLFN12, PRICKLE3, PLA2G4E, PPP1R42, SEL1L2, PSMC3IP, AGPS, IRAK1BP1, LVRN, MELTF, RAB25, FOXF2, KIR2DS4, SYNDIG1L, HIGD1C, FABP12, ACADVL

Column: Table_1.xlsx-DEG_IDH-Unnamed_37
Caption: study, we select the top 10, 20, 30, 50, 100, and 150 DERs (see **Supplementary Table 1**)  Click here for additional data file
Genes (42): PVR, ADRA1D, IMPA2, IRAK1BP1, AGPS, KRABD5, NAPEPLD, STK31, KRT20, WWC3, PSMC3IP, MELTF, MSS51, CDC25C, SYVN1, LVRN, SLC4A2, TTC23L, CD300LF, CLDN9, GLB1L2, TOMM20L, IRF3, ACADVL, DONSON, PRICKLE3, LCLAT1, ANKRD31, PRAMEF9, SEL1L2, DNAI1, TMEM132A, PLA2G4E, PPP1R42, YIF1B, ANKRD13B, KIR2DS4, RAB25, NMNAT1, C1orf74, LCN1, HAPSTR1

Column: Table_1.xlsx-DEG_IDH-Unnamed_38
Caption: study, we select the top 10, 20, 30, 50, 100, and 150 DERs (see **Supplementary Table 1**)  Click here for additional data file
Genes (41): PSMC3IP, NMNAT1, FOXF2, EVA1B, CLDN9, GLIS2, LCLAT1, KIR2DS4, PCDHB7, NAPEPLD, MELTF, AGPS, PRICKLE3, ANKRD13B, TTC23L, SEL1L2, PPP1R42, DNAI1, GLB1L2, DEFB127, LCN1, MSS51, IRAK1BP1, LVRN, KRT20, SLURP1, MT1A, ACADVL, PLA2G4E, SYNDIG1L, TMEM63A, YIF1B, CCT6A, HAPSTR1, MAP6, C18orf21, PVR, TPD52L3, PC, CYB5R2, IRF3

Column: Table_1.xlsx-DEG_IDH-Unnamed_39
Caption: study, we select the top 10, 20, 30, 50, 100, and 150 DERs (see **Supplementary Table 1**)  Click here for additional data file
Genes (44): CYB5R2, CD300LF, MELTF, DNAI1, TMEM63A, ANKRD13B, PLA2G4E, TOMM20L, CASTOR1, WWC3, HAPSTR1, NSUN2, YIF1B, KIR2DS4, ADRA1D, HAPLN1, LVRN, FAM184B, LRP8, SYNDIG1L, PCDHB7, NMNAT1, PPP1R42, NAPEPLD, SDC2, LCN1, CXCR3, RAB25, PVR, IRAK1BP1, FOXF2, BARX1, PRLHR, ACADVL, SEL1L2, PRICKLE3, LCLAT1, SYVN1, DOLPP1, CLDN9, C18orf21, PSMC3IP, KRABD5, SLC35F3

Column: Table_1.xlsx-DEG_IDH-Unnamed_40
Caption: study, we select the top 10, 20, 30, 50, 100, and 150 DERs (see **Supplementary Table 1**)  Click here for additional data file
Genes (47): PSMC3IP, ADRA1D, SLURP1, CLDN9, PCNA, HAPSTR1, APH1B, IRAK1BP1, LCLAT1, SLC35F3, ACADVL, UTP11, KIR2DS4, DNAI1, KDM1A, TMEM63A, YIF1B, PET100, FAM184B, SYNDIG1L, SERTAD2, ANKRD13B, SYVN1, NSUN2, HAPLN1, TMCC3, CCT6A, MELTF, IRF3, CD300LF, PRAMEF9, PRICKLE3, MSS51, H1-4, LVRN, RYR2, PC, TPD52L3, NMNAT1, PRLHR, KRABD5, BARX1, CYB5R2, SEL1L2, LCN1, PPP1R42, WWC3

Column: Table_1.xlsx-DEG_IDH-Unnamed_41
Caption: study, we select the top 10, 20, 30, 50, 100, and 150 DERs (see **Supplementary Table 1**)  Click here for additional data file
Genes (43): RAB25, TOMM20L, LVRN, PLA2G4E, ACADVL, EVA1B, HAPSTR1, SYNDIG1L, KRABD5, DNAI1, TDRD12, MT1A, PRAMEF9, PPP1R42, ANKRD31, STK31, FAM184B, IRAK1BP1, WWC3, CASTOR1, PC, NSUN2, TPD52L3, IRF3, MSL2, DOLPP1, PSMC3IP, PET100, MELTF, YIF1B, KIR2DS4, ANKRD13B, PRICKLE3, CUL5, RYR2, FOXF2, TMEM63A, LCLAT1, NMNAT1, ADRA1D, MYSM1, BARX1, PRLHR

Column: Table_1.xlsx-DEG_IDH-Unnamed_42
Caption: study, we select the top 10, 20, 30, 50, 100, and 150 DERs (see **Supplementary Table 1**)  Click here for additional data file
Genes (45): TMEM63A, MSS51, PET100, KRABD5, ANKRD13B, MT1A, SEL1L2, KIR2DS4, SLC4A2, NMNAT1, YIF1B, IRAK1BP1, ANKRD31, HAPSTR1, UTP11, PPP1R42, CD300LF, CYB5R2, PSMC3IP, BARX1, SMYD5, LVRN, SYNDIG1L, HAPLN1, ADRA1D, MYSM1, LCLAT1, WWC3, GLB1L2, IRF3, TMCC3, SYVN1, DNAI1, RYR2, PPCDC, STK31, CLDN9, ACADVL, MELTF, PLA2G4E, KRT20, TOMM20L, PVR, LCN1, PRICKLE3

Column: Table_1.xlsx-DEG_IDH-Unnamed_43
Caption: study, we select the top 10, 20, 30, 50, 100, and 150 DERs (see **Supplementary Table 1**)  Click here for additional data file
Genes (46): PC, CYB5R2, KRABD5, MSS51, ANKRD31, PPP1R42, SYNDIG1L, SEL1L2, PSMC3IP, ADRA1D, LCN1, NMNAT1, PRAMEF9, HAPSTR1, HAPLN1, MELTF, OTUB1, TOMM20L, UTP11, LVRN, TMEM132A, TMEM63A, OR51L1, DNAI1, IRF3, YIF1B, SYVN1, ANKRD13B, CLDN9, CCT6A, NSUN2, PCDHB7, PRICKLE3, C18orf21, RYR2, MYSM1, CXCR3, PLA2G4E, CD300LF, SLFN12, LCLAT1, IRAK1BP1, IFNA13, ACADVL, FAM184B, MSL2

Column: Table_1.xlsx-DEG_IDH-Unnamed_44
Caption: study, we select the top 10, 20, 30, 50, 100, and 150 DERs (see **Supplementary Table 1**)  Click here for additional data file
Genes (45): MYSM1, RYR2, ADRA1D, TAP2, MFAP1, LVRN, IRAK1BP1, TMEM132A, SLFN12, MELTF, LRP8, DOLPP1, PET100, H1-4, SYNDIG1L, MSS51, DNAI1, CLDN9, C18orf21, LCN1, DICER1, IRF3, PPP1R42, TMEM63A, PRLHR, SORD, KRABD5, AGPS, CD300LF, SEL1L2, PRICKLE3, SLC35F3, PPCDC, ANKRD13B, TTC23L, PLA2G4E, LCLAT1, BARX1, PSMC3IP, KIR2DS4, CYB5R2, PLEKHM2, PC, NMNAT1, TPD52L3

Column: Table_1.xlsx-DEG_IDH-Unnamed_45
Caption: study, we select the top 10, 20, 30, 50, 100, and 150 DERs (see **Supplementary Table 1**)  Click here for additional data file
Genes (42): PLA2G4E, SLC4A2, DICER1, FAM184B, KDM1A, PC, SYVN1, GLIS2, PPP1R42, EVA1B, MSS51, LRP8, HAPLN1, AGPS, MELTF, IRAK1BP1, CCDC54, IRF3, CXCR3, CYB5R2, TMEM132A, ADRA1D, KIF3B, HAPSTR1, CLDN9, UTP11, ACADVL, PSMC3IP, ANKRD13B, MSL2, CCT6A, LCLAT1, PRICKLE3, NMNAT1, DNAI1, RYR2, SEL1L2, SMYD5, KIR2DS4, MFAP1, NSUN2, YIF1B

Column: Table_1.xlsx-DEG_IDH-Unnamed_46
Caption: study, we select the top 10, 20, 30, 50, 100, and 150 DERs (see **Supplementary Table 1**)  Click here for additional data file
Genes (48): C18orf21, NSUN2, MSL2, KIR2DS4, BARX1, LVRN, LRP8, UTP11, PET100, CXCR3, STK31, PRICKLE3, CHRDL2, PPP1R42, ADRA1D, TAP2, SEL1L2, NMNAT1, CD300LF, PLA2G4E, DNAI1, ACADVL, PRLHR, HAPLN1, HAPSTR1, EVA1B, LCLAT1, SYVN1, MELTF, YIF1B, PVR, TMEM63A, HIGD1C, CUL5, PSMC3IP, IRF3, PCDHB7, SYNDIG1L, TMEM132A, MSS51, CLDN9, ANKRD13B, LCN1, CYB5R2, H1-4, TDRD12, PLEKHM2, RYR2

Column: Table_1.xlsx-DEG_IDH-Unnamed_47
Caption: study, we select the top 10, 20, 30, 50, 100, and 150 DERs (see **Supplementary Table 1**)  Click here for additional data file
Genes (47): PRICKLE3, ANKRD13B, PCNA, ANKRD31, STK31, PRAMEF9, LVRN, MFAP1, CLDN9, OTUB1, SMYD5, FABP12, PVR, TPD52L3, SYVN1, NSUN2, PLA2G4E, AGPS, EVA1B, HAPSTR1, PLEKHM2, MELTF, IRAK1BP1, LCLAT1, PC, ACADVL, YIF1B, DEFB127, CD300LF, RAB25, SLURP1, ADRA1D, NMNAT1, MSL2, MSS51, C1orf74, MYSM1, UTP11, CYB5R2, RYR2, CCT6A, PPCDC, KIR2DS4, LCN1, IRF3, PSMC3IP, DNAI1

Column: Table_1.xlsx-DEG_IDH-Unnamed_48
Caption: study, we select the top 10, 20, 30, 50, 100, and 150 DERs (see **Supplementary Table 1**)  Click here for additional data file
Genes (49): TDRD12, PC, PRAMEF9, FXR2, MSL2, NMNAT1, PRLHR, PLA2G4E, PPCDC, ADRA1D, METTL8, BARX1, PAF1, ANKRD31, PET100, UTP11, LCLAT1, PRICKLE3, IRAK1BP1, MELTF, CD300LF, MAP6, TMEM132A, TMEM63A, LVRN, LCN1, TPD52L3, ANKRD13B, YIF1B, FOXF2, CYB5R2, HAPSTR1, PPP1R42, C18orf21, ACADVL, CCT6A, SYNDIG1L, PCDHB7, TMCC3, HAPLN1, LRP8, LAS1L, MYSM1, CLDN9, MSS51, HIGD1C, SORD, MT1A, DNAI1

Column: Table_1.xlsx-DEG_IDH-Unnamed_49
Caption: study, we select the top 10, 20, 30, 50, 100, and 150 DERs (see **Supplementary Table 1**)  Click here for additional data file
Genes (47): CD300LF, PCDHB7, HIGD1C, MFAP1, H1-4, LRP8, SEL1L2, LVRN, KDM1A, CCT6A, MAP6, PC, PRAMEF9, ANKRD13B, UTP11, DNAI1, CYB5R2, TMEM132A, RYR2, CXCR3, PLA2G4E, PLTP, OTUB1, C18orf21, PPP1R42, MSL2, CUL5, PSMC3IP, MYSM1, SYNDIG1L, MSS51, KIR2DS4, TTC23L, ADRA1D, LCLAT1, MELTF, MT1A, HAPSTR1, TMEM63A, PET100, NMNAT1, YIF1B, ACADVL, SLURP1, TMCC3, ZNF226, TAP2

Column: Table_1.xlsx-DEG_IDH-Unnamed_50
Caption: study, we select the top 10, 20, 30, 50, 100, and 150 DERs (see **Supplementary Table 1**)  Click here for additional data file
Genes (50): HAPSTR1, HAPLN1, KDM1A, ZNF226, SYNDIG1L, GLIS2, CXCR3, PLA2G4E, TOMM20L, MSS51, KRABD5, PRICKLE3, ANKRD31, CD300LF, TMEM132A, MYSM1, YIF1B, ANKRD13B, DNAI1, MFAP1, C1orf74, PSMC3IP, CCT6A, ACADVL, KIR2DS4, PLEKHM2, HIGD1C, ADRA1D, CLDN9, C18orf21, SEL1L2, DICER1, PRAMEF9, DEFB127, MT1A, LRP8, CUL5, OTUB1, PRLHR, NSUN2, SLURP1, IRAK1BP1, PPP1R42, LVRN, PC, LCN1, TMEM63A, LCLAT1, NMNAT1, CYB5R2

Column: Table_1.xlsx-DEG_IDH-Unnamed_51
Caption: study, we select the top 10, 20, 30, 50, 100, and 150 DERs (see **Supplementary Table 1**)  Click here for additional data file
Genes (48): CCDC54, HAPSTR1, PPP1R42, IRF3, SEL1L2, MFAP1, MYSM1, PLA2G4E, MGST2, CLDN9, TMEM132A, CCT6A, ADRA1D, LCLAT1, MSL2, RYR2, CD300LF, C1orf74, METTL8, PRICKLE3, YIF1B, EVA1B, SYNDIG1L, PRAMEF9, MSS51, PET100, MAP6, NSUN2, SLC35F3, IFNA13, HIGD1C, SMYD5, CYB5R2, DNAI1, SLURP1, TMEM63A, CXCR3, PCDHB7, MT1A, KRABD5, LVRN, NMNAT1, TAP2, KIR2DS4, IRAK1BP1, TDRD12, PSMC3IP, H1-4

Column: Table_1.xlsx-DEG_IDH-Unnamed_52
Caption: study, we select the top 10, 20, 30, 50, 100, and 150 DERs (see **Supplementary Table 1**)  Click here for additional data file
Genes (53): OTUB1, UTP11, TMCC3, DNAI1, CLDN9, C18orf21, KIR2DS4, FOS, MELTF, PLA2G4E, SYNDIG1L, TMEM132A, NMNAT1, ACADVL, TTC23L, PPCDC, KRTAP10-2, ADRA1D, YIF1B, LVRN, HIGD1C, ANKRD13B, FABP12, SEL1L2, CD300LF, MT1A, PSMC3IP, SDC2, H1-4, PRICKLE3, PC, NSUN2, CUL5, TMEM63A, CYB5R2, OR51L1, BPNT1, LCN1, MAP6, LCLAT1, TGFBR3L, KRT20, MYSM1, HAPSTR1, SMYD5, DONSON, DICER1, HAPLN1, PCNA, SYVN1, ZNF226, MSS51, RYR2

Column: Table_1.xlsx-DEG_IDH-Unnamed_53
Caption: study, we select the top 10, 20, 30, 50, 100, and 150 DERs (see **Supplementary Table 1**)  Click here for additional data file
Genes (46): LVRN, YIF1B, PC, KIR2DS4, PRICKLE3, PET100, KIF3B, PCDHB7, ANKRD13B, CCT6A, SMYD5, METTL8, ADRA1D, DEFB127, UTP11, C18orf21, SERINC1, LCLAT1, H1-4, DONSON, RYR2, TPD52L3, TAP2, SEL1L2, PPCDC, DNAI1, SYNDIG1L, PSMC3IP, CTDSP1, CD300LF, PLA2G4E, ACADVL, CLDN9, HAPSTR1, NMNAT1, HIGD1C, MELTF, KRT20, TMEM63A, TMEM132A, MYSM1, C1orf74, SLURP1, MAP6, PRAMEF9, CYB5R2

Column: Table_1.xlsx-DEG_IDH-Unnamed_54
Caption: study, we select the top 10, 20, 30, 50, 100, and 150 DERs (see **Supplementary Table 1**)  Click here for additional data file
Genes (50): IRF3, LVRN, DONSON, C18orf21, HIGD1C, CYB5R2, KIR2DS4, PC, PSMC3IP, H1-4, RYR2, PRAMEF9, NSUN2, SYNDIG1L, PRICKLE3, CDC25C, MT1A, LCLAT1, SYVN1, FXR2, FABP12, KRT20, TMEM132A, MSS51, YIF1B, CUL5, CPEB1, KDM1A, ANKRD13B, MELTF, ALG6, SEL1L2, MYSM1, DNAI1, LRP8, CD300LF, NMNAT1, DEFB127, TAP2, ACADVL, SLURP1, TOMM20L, OTUB1, PPCDC, UTP11, TMEM63A, METTL8, DICER1, LCN1, CCT6A

Column: Table_1.xlsx-DEG_IDH-Unnamed_55
Caption: study, we select the top 10, 20, 30, 50, 100, and 150 DERs (see **Supplementary Table 1**)  Click here for additional data file
Genes (58): CCT6A, DNAI1, MSL2, BEX1, PC, CCDC54, HAPLN1, CDH6, ANKRD31, C1orf74, UTP11, BARX1, HIGD1C, OTUB1, ADRA1D, SEL1L2, MYSM1, KDM1A, LCLAT1, KIF3B, EVA1B, PLA2G4E, CYB5R2, MSS51, CD300LF, TTC23L, CDC25C, TMCC3, TMEM132A, SYVN1, MT1A, LRP8, DICER1, SYNDIG1L, FXR2, IRF3, PPP1R42, RYR2, TMEM63A, DEFB127, PRICKLE3, NMNAT1, HAPSTR1, ANKRD13B, METTL8, TDRD12, CTDSP1, CAB39, SLURP1, PLEKHM2, CUL5, ACADVL, PRAMEF9, PET100, YIF1B, PSMC3IP, IFNA13, TAP2

Column: Table_1.xlsx-DEG_IDH-Unnamed_56
Caption: study, we select the top 10, 20, 30, 50, 100, and 150 DERs (see **Supplementary Table 1**)  Click here for additional data file
Genes (42): LRP8, ACADVL, HAPLN1, MSL2, CHRDL2, MFAP1, RYR2, MAP6, PLA2G4E, TMEM63A, ANKRD13B, TPD52L3, PET100, TMEM132A, SYVN1, EVA1B, CCT6A, NSUN2, MELTF, SYNDIG1L, PRAMEF9, DICER1, PRICKLE3, OTUB1, CDC25C, LCLAT1, ANO1, CLDN9, YIF1B, CD300LF, DNAI1, MYSM1, MT1A, MSS51, NMNAT1, BPNT1, C18orf21, KIR2DS4, CAB39, KDM1A, SLURP1, HIGD1C

Column: Table_1.xlsx-DEG_IDH-Unnamed_57
Caption: study, we select the top 10, 20, 30, 50, 100, and 150 DERs (see **Supplementary Table 1**)  Click here for additional data file
Genes (46): CD300LF, ACADVL, BRSK2, IRF3, HIGD1C, TOMM20L, MSS51, C18orf21, TMEM132A, TPD52L3, SLURP1, MAP6, CTDSP1, LRP8, HAPLN1, PLEKHM2, MT1A, KDM1A, PRAMEF9, PAPOLG, PPCDC, KIF3B, MYSM1, IFNA13, LCLAT1, UTP11, PCDHB7, RYR2, EVA1B, CXCR3, CYB5R2, METTL8, ALG6, YIF1B, PSMC3IP, PVR, MSL2, SYNDIG1L, NMNAT1, HAPSTR1, PRICKLE3, SEL1L2, OTUB1, NSUN2, H1-4, MFAP1

Column: Table_1.xlsx-DEG_IDH-Unnamed_58
Caption: study, we select the top 10, 20, 30, 50, 100, and 150 DERs (see **Supplementary Table 1**)  Click here for additional data file
Genes (51): PPCDC, PRAMEF9, LCLAT1, CD300LF, RYR2, IRAK1BP1, CCDC54, PC, ANKRD31, HAPLN1, MSL2, TOMM20L, SYNDIG1L, YIF1B, KRT20, PRICKLE3, MYSM1, METTL8, SLURP1, HAPSTR1, NMNAT1, ANKRD13B, DICER1, LVRN, HIGD1C, MT1A, EVA1B, CCT6A, PET100, C18orf21, LRP8, DNAI1, MFAP1, CYB5R2, PLA2G4E, IRF3, ACADVL, FANK1, LCN1, NSUN2, PPP1R42, SV2C, SEL1L2, OR51L1, KDM1A, CXCR3, SMYD5, MAP6, UTP11, CLDN9, DEFB127

Column: Table_1.xlsx-DEG_IDH-Unnamed_59
Caption: study, we select the top 10, 20, 30, 50, 100, and 150 DERs (see **Supplementary Table 1**)  Click here for additional data file
Genes (54): KIR2DS4, HIGD1C, CDC25C, CPEB1, CLDN9, RYR2, TMEM132A, YIF1B, PRICKLE3, ADRA1D, PC, MELTF, DICER1, SLURP1, NSUN2, MT1A, HAPSTR1, PCDHB7, NMNAT1, CCT6A, SYVN1, PLA2G4E, IRF3, C18orf21, UTP11, BPNT1, OR51L1, PPCDC, ATP6V1G2, LVRN, LCN1, CYB5R2, CXCR3, ACADVL, KDM1A, PLEKHM2, SMYD5, IFRD1, TMEM203, LRP8, H1-4, METTL8, TMEM63A, DEFB127, TMCC3, PRAMEF9, PET100, ANKRD13B, TOMM20L, LCLAT1, HAPLN1, DONSON, SEL1L2, MYSM1

Column: Table_1.xlsx-DEG_IDH-Unnamed_60
Caption: study, we select the top 10, 20, 30, 50, 100, and 150 DERs (see **Supplementary Table 1**)  Click here for additional data file
Genes (56): ACADVL, HIGD1C, SDC2, CDC25C, SYNDIG1L, MFAP1, CYB5R2, SYVN1, CPEB1, C18orf21, MSS51, TMEM132A, PET100, IFRD1, GPHA2, DEFB127, MEOX2, CCT6A, UTP11, TMEM63A, DNAI1, LVRN, KDM1A, KRT20, IRAK1BP1, IRF3, CD300LF, SLURP1, MT1A, PPCDC, PRAMEF9, NSUN2, AGPS, KIF3B, LRP8, MYSM1, CLDN9, HAPLN1, ANKRD31, PC, H1-4, MSL2, KIR2DS4, TAP2, PLA2G4E, YIF1B, METTL8, PLEKHM2, SMYD5, FABP12, IFNA13, PPP1R42, LCLAT1, PSMC3IP, RYR2, NMNAT1

Column: Table_1.xlsx-DEG_IDH-Unnamed_61
Caption: study, we select the top 10, 20, 30, 50, 100, and 150 DERs (see **Supplementary Table 1**)  Click here for additional data file
Genes (56): RYR2, CD300LF, YIF1B, KDM1A, PC, C18orf21, SEL1L2, SYNDIG1L, ANKRD31, DEFB127, CLDN9, UTP11, MSL2, ANKRD13B, HAPLN1, PSMC3IP, SLURP1, PRICKLE3, SMYD5, AGPS, CCDC54, ACADVL, KIF3B, IFNA13, MSS51, LCLAT1, PET100, OTUB1, SDC2, CXCR3, NSUN2, SERTAD2, MYSM1, PLEKHM2, CDC25C, DNAI1, SORD, PPCDC, PRLHR, TMEM203, MAP6, MFAP1, ADRA1D, IRAK1BP1, PRAMEF9, CUL5, C1orf74, OR51L1, CYB5R2, TGFBR3L, TPD52L3, TMEM63A, FABP12, DONSON, DPP6, LCN1

Column: Table_1.xlsx-DEG_IDH-Unnamed_62
Caption: study, we select the top 10, 20, 30, 50, 100, and 150 DERs (see **Supplementary Table 1**)  Click here for additional data file
Genes (50): MSL2, MAP6, LCN1, HAPLN1, PRICKLE3, DNAI1, ADRA1D, NSUN2, PPCDC, ATP6V1G2, CCT6A, SYNDIG1L, IRF3, TMEM63A, METTL8, CUL5, ZNF34, TMEM132A, BPNT1, CLDN9, KIR2DS4, PLA2G4E, KRT20, MSS51, PLEKHM2, TAP2, H1-4, UTP11, CCDC54, FAM184B, PC, LRP8, PRAMEF9, SEL1L2, MT1A, DEFB127, RYR2, PET100, TPD52L3, CDC25C, HIGD1C, ACADVL, MYSM1, USP20, SYVN1, C18orf21, SLURP1, SMYD5, PSMC3IP, FABP12

Column: Table_1.xlsx-DEG_IDH-Unnamed_63
Caption: study, we select the top 10, 20, 30, 50, 100, and 150 DERs (see **Supplementary Table 1**)  Click here for additional data file
Genes (60): PPCDC, IFNA13, METTL8, SEL1L2, PCDHB7, TMEM132A, C18orf21, SDC2, KRTAP10-2, TMEM63A, CCDC54, EVA1B, HIGD1C, TDRD12, FANK1, MAP6, MSS51, NMNAT1, YIF1B, CCT6A, PLA2G4E, PC, ACADVL, DEFB127, PLEKHM2, OTUB1, OR51L1, LCLAT1, SLC35F3, PCNA, MYSM1, SYNDIG1L, MT1A, RYR2, SORD, TOMM20L, HAPLN1, MSL2, DNAI1, PCSK2, FAM184B, CDC25C, PRICKLE3, DICER1, TPD52L3, SYVN1, KRT20, SLURP1, C1orf74, DONSON, KDM1A, PRAMEF9, MFAP1, TMEM203, FABP12, PKP1, ADRA1D, CD300LF, PET100, LAS1L

Column: Table_1.xlsx-DEG_IDH-Unnamed_64
Caption: study, we select the top 10, 20, 30, 50, 100, and 150 DERs (see **Supplementary Table 1**)  Click here for additional data file
Genes (49): C1orf74, SDC2, RYR2, HAPSTR1, GPSM2, MC5R, KDM1A, SYVN1, ADRA1D, PRICKLE3, KRT20, SYNDIG1L, OTUB1, LVRN, PC, MELTF, EVA1B, MSS51, PPP1R42, YIF1B, DICER1, TOMM20L, TPD52L3, TMEM63A, TMEM132A, C18orf21, CXCR3, ACADVL, SLC35F3, DEFB127, HIGD1C, SLURP1, LRP8, IFRD1, CTDSP1, METTL8, HAPLN1, NSUN2, MSL2, IFNA13, PSMC3IP, UTP11, ANKRD31, SERTAD2, PPCDC, CYB5R2, SEL1L2, CLDN9, DNAI1

Column: Table_1.xlsx-DEG_IDH-Unnamed_65
Caption: study, we select the top 10, 20, 30, 50, 100, and 150 DERs (see **Supplementary Table 1**)  Click here for additional data file
Genes (46): TMEM132A, HAPLN1, DONSON, ATP6V1G2, CYB5R2, LCLAT1, PRICKLE3, KDM1A, SEL1L2, PC, PRAMEF9, TMEM203, SDC2, PCNA, MSS51, UTP11, CLDN9, CPEB1, PSMC3IP, CUL5, ANKRD13B, TOMM20L, SYNDIG1L, C18orf21, DEFB127, PPCDC, CCT6A, MT1A, DICER1, KIF3B, PET100, NSUN2, TPD52L3, KRT20, SORD, YIF1B, MAP6, PLA2G4E, TDRD12, HIGD1C, ALG6, ANKRD31, CCDC54, SLURP1, CD300LF, MRPS18C

Column: Table_1.xlsx-DEG_IDH-Unnamed_66
Caption: study, we select the top 10, 20, 30, 50, 100, and 150 DERs (see **Supplementary Table 1**)  Click here for additional data file
Genes (55): CAB39, USP20, RAB40A, CCT6A, CYB5R2, TDRD12, ADRA1D, MSL2, KIF3B, UTP11, MFAP1, TTC23L, TMEM63A, PRICKLE3, CSK, CPEB1, KRT20, EVA1B, LCLAT1, CXCR3, C18orf21, MAP6, TMEM132A, PC, HIGD1C, MT1A, C1orf74, MYSM1, KDM1A, LRP8, RYR2, TPD52L3, DICER1, OTUB1, NSUN2, LCN1, PSMC3IP, CD300LF, METTL8, SYNDIG1L, ACADVL, SDC2, SLURP1, ANKRD31, DNAI1, CTDSP1, PRAMEF9, PPCDC, NMNAT1, YIF1B, IFNA13, PLEKHM2, FXR2, CLDN9, MSS51

Column: Table_1.xlsx-DEG_IDH-Unnamed_67
Caption: study, we select the top 10, 20, 30, 50, 100, and 150 DERs (see **Supplementary Table 1**)  Click here for additional data file
Genes (53): ATP6V1G2, PRICKLE3, PSMC3IP, KIR2DS4, METTL8, TOMM20L, TPD52L3, MSL2, MYSM1, C1orf74, HIGD1C, HAPLN1, MFAP1, C18orf21, KRT20, CLDN9, DONSON, CUL5, APH1B, CXCR3, TMEM203, UTP11, LVRN, PET100, LRP8, PCNA, NSUN2, PAPOLG, CSK, SLURP1, NBEA, SYNDIG1L, DICER1, TMEM132A, ADRA1D, PPCDC, KDM1A, CD300LF, GLIS2, DEFB127, CYB5R2, YIF1B, MSS51, DOLPP1, SERTAD2, TGFBR3L, MT1A, PCDHB7, CCT6A, KIF3B, FABP12, SEL1L2, ACADVL

Column: Table_1.xlsx-DEG_IDH-Unnamed_68
Caption: study, we select the top 10, 20, 30, 50, 100, and 150 DERs (see **Supplementary Table 1**)  Click here for additional data file
Genes (51): CD300LF, MYSM1, PLA2G4E, ANKRD31, LCLAT1, TMEM203, TDRD12, UTP11, HIGD1C, FABP12, BTBD6, KDM1A, LRP8, SERTAD2, RYR2, HAPSTR1, EVA1B, MAP6, H1-4, CUL5, CCT6A, CYB5R2, TMEM63A, CTDSP1, MSL2, METTL8, MLN, CLDN9, PCDHB7, SYNDIG1L, KRT20, OTUB1, TOMM20L, YIF1B, C18orf21, PC, PLEKHM2, PRAMEF9, PPCDC, SEL1L2, DEFB127, APH1B, DNAI1, CENPU, PSMC3IP, SYVN1, IFRD1, ADRA1D, TPD52L3, SLURP1, PPP1R42

Column: Table_1.xlsx-DEG_IDH-Unnamed_69
Caption: study, we select the top 10, 20, 30, 50, 100, and 150 DERs (see **Supplementary Table 1**)  Click here for additional data file
Genes (53): H1-4, C18orf21, NMNAT1, NSUN2, SEL1L2, CXCR3, EVA1B, MYSM1, AKNAD1, PLA2G4E, PLEKHM2, YIF1B, TMEM203, ANKRD31, STK31, TMEM132A, SLURP1, RYR2, SYNDIG1L, USP20, OTUB1, SYVN1, PRICKLE3, BPNT1, DYNLRB1, CD300LF, CUL5, DEFB127, TPD52L3, C1orf74, MSL2, HAPLN1, CCT6A, KIF3B, OR51L1, PSMC3IP, ADRA1D, PPCDC, AURKAIP1, IRF3, IFNA13, DONSON, MSS51, CTDSP1, HIGD1C, LCN1, ACADVL, TOMM20L, PC, KIR2DS4, TMEM63A, MAP6, METTL8

Column: Table_1.xlsx-DEG_IDH-Unnamed_70
Caption: study, we select the top 10, 20, 30, 50, 100, and 150 DERs (see **Supplementary Table 1**)  Click here for additional data file
Genes (56): KDM1A, LRP8, TOMM20L, PPP1R42, IFRD1, PSMC3IP, OR6C65, OTUB1, MT1A, CPEB1, IRF3, MSL2, RTL8C, TMEM132A, PC, PPCDC, PCNA, C18orf21, CHRDL2, PET100, USP20, IRAK1BP1, SYNDIG1L, TDRD12, CCDC54, CYB5R2, NUF2, TPD52L3, CCT6A, HAPLN1, SLURP1, TMEM203, SEL1L2, KRT20, MAP6, PRAMEF9, RYR2, MFAP1, NSUN2, MYSM1, METTL8, FABP12, PLA2G4E, ANKRD31, CDC25C, CD300LF, DICER1, TMEM63A, ACADVL, CUL5, CTDSP1, PLEKHM2, SDC2, PRICKLE3, PCDHB7, UTP11
